Paper: PMC6768874
Source: Rummagene, which extracts columns of genes from supplementary tables. Genes are given as human symbols even where the study used another organism, and not in the table's order.

Column: 41408_2019_238_MOESM1_ESM.docx-2-Symbol
Caption: A total of **1**  Supplemental information
Genes (49): IKZF1 FCF1 DNMT3A CYLD ATM SP140 BCL7A TRAF2 SAMHD1 LTB IDH1 FUBP1 ATR XBP1 EGR1 BRAF MAX NR3C1 IDH2 FGFR3 NRAS CUL4A TP53 ACTG1 ZFHX4 CRBN DIS3 RASA2 TGDS TENT5C DDB1 NCKAP5 STAT3 H1-4 CUL4B PRKD2 IKZF3 PIK3CA ATRIP TRAF3 RB1 IRF4 PSMD1 PTPN11 KRAS PRDM1 NFKBIA PSMB8 CCND1
